Source: Rummagene, which extracts columns of genes from supplementary tables. Genes are given as human symbols even where the study used another organism, and not in the table's order.

Genes (27): ETS1, EDN1, GAPDH, B2M, CAV1, SELE, VWF, NPHS2, CALD1, PCDH12, PECAM1, BMP4, CAD, CD34, CDH13, GUSB, FBN1, ITGAV, CDH5, PALMD, AKR1C3, AGTR1, ACTA2, HPRT1, F2R, KLF6, NOX4
Column: txd-10-e1638-s001.pdf-1-gene_ID

Genes (19): PALLD, TXNIP, NPHS1, MAFB, KIRREL1, TNS1, TCF21, MAGI2, ACTN4, USP2, EZR, CASK, DAG1, TJP1, UCHL1, CD80, PLAUR, TAGLN, TNS3
Column: txd-10-e1638-s001.pdf-2-Unnamed_5

Paper: PMC11104724
